Source: Rummagene, which extracts columns of genes from supplementary tables. Genes are given as human symbols even where the study used another organism, and not in the table's order.

Genes (8): F3, F5, F7, CD1A, CD1D, F2, ATP5PF, F8
Column: 41598_2018_Article_19238.nxml--Primer
Caption: Mature invertase gene SUC2 fragment was amplified from genomic DNA of S.cerevisiae using primers F**1**  Primers used in this studyF1R1F2R2F3R3F4R4F5F6F7F8R5

Paper: PMC5768715
